Paper: PMC9987127
Source: Rummagene, which extracts columns of genes from supplementary tables. Genes are given as human symbols even where the study used another organism, and not in the table's order.

Column: cjlc-26-1-38.nxml--Non-histone_substrates
Caption: 除了组蛋白，SETD7还可修饰一些肿瘤抑制因子、膜上相关受体、转录因子等非组蛋白，其作用与转录激活、蛋白稳定性具有相关性。现已报道的甲基化底物有Gli3、p53、E2F1、TAF10、ERα、DNA甲基转移酶1（DNA methyltransferase 1, DNMT1）、RelA、STAT3、YY1和Yap等，具体非组蛋白底物及在肿瘤中的作用详见**表1**  SETD7的非组蛋白底物、甲基化位点及在肿瘤中的作用pRbp53p65ERαFEN1YY1ARTATSam68β-catenineL42YAPFXRPCAFSUV39H1HIF-1αFOXO3UHRF1DNMT1SIRT1RUNX2Gli-1ARTD1Gli3E2F1
Genes (18): SIRT1, AR, FEN1, E2F1, RUNX2, RPL36A, SUV39H1, YAP1, DNMT1, KHDRBS1, NR1H4, PARP1, TAT, RB1, FOXO3, YY1, KAT2B, UHRF1
